Source: Rummagene, which extracts columns of genes from supplementary tables. Genes are given as human symbols even where the study used another organism, and not in the table's order.

Genes (10): CDKN1A CCND1 VEGFA BCL2 TP53 EGF SERPINB3 CDKN2A PTGS2 EGFR
Column: JCMM-24-13824.nxml--Searched_genes
Caption: Using GEO database, 4 OSCC expression data sets, GSE101**2**  The details of oral squamous cell carcinoma‐related genes by DigSee database retrievalTP53EGFRCDKN2ASERPINB3VEGFABCL2EGFCCND1CDKN1APTGS2

Paper: PMC7754042
